Paper: PMC9278751 (part 1 of 3)
Source: Rummagene, which extracts columns of genes from supplementary tables. Genes are given as human symbols even where the study used another organism, and not in the table's order.

Column: pgen.1009814.s002.xlsx-Table_C_AD_MSGgenes-ENSEMBLE_ID; pgen.1009814.s002.xlsx-Table_C_AD_MSGgenes-Gene_symbol
Caption: Bonferroni correction to account for multiple testing across all testable genes (Table B in **S2 Appendix**)  Tables B-P. Summary of MSG application to 14 human traits. The source of GWAS and MSG identified trait-associated genes are provided. Tables Q-S. MSG identified genes that are within 500 kb distance to GWAS significant loci in AD, LDL-C, and schizophrenia. Tables T-V. MSG identified genes that overlap with S-PrediXcan identified genes in AD, LDL-C, and schizophrenia. Table W. Summary of applying sCCA+ACAT with and without retraining the prediction model using elastic net to AD, LDL-C, and schizophrenia. Table X. Summary of using sCCA-generated splicing-CVs and applying SVD+χ2, GBJ, and ACAT tests to AD, LDL-C, and schizophrenia. Table Y. Number of testable genes in the analysis of 14 human traits. Table Z. Number of significant genes within and outside of GWAS loci and number of GWAS loci covered by significant genes in the analysis of AD, LDL-C, and schizophrenia.(XLSX)  Click here for additional data file
Genes (32): MARK4 CLASRP PICALM APOC1 TOMM40 DMPK EML2 CEACAM19 ERCC2 CLU PPP1R37 PTPMT1 ST3GAL2 ERCC1 CCDC25 RELB APOE STX3 RTN2 MS4A7 TRAPPC6A MS4A6A PVR BCAM APOC2 PTK2B NRG2 EED SYTL2 IK ME3 CLPTM1

Column: pgen.1009814.s002.xlsx-Table_D_LDL_MSGgenes-ENSEMBLE_ID
Genes (200): ZHX3 TMEM50A SARDH THADA YIPF2 POC5 DDX39B SLC25A42 BAG6 ATXN7L2 ZNF653 ACAD10 EEF1D NRBP2 NPEPPS STXBP3 EPOR ZDHHC18 HEXB GEMIN7 DHODH CYC1 REXO4 SLC2A6 CHD6 GFM2 HOMER3 PRRC2A KANK2 TKFC KEAP1 ZMIZ2 WHR1 POLD2 SH2B3 FDX2 PSMA5 DOCK7 TOP1 OAS1 BRAP NLRC5 NECTIN2 PPP1R13L ERCC2 LPIN3 YKT6 ATG4D DMPK DHX38 ATP13A1 NSA2 TNXB OASL ERCC1 TSEN2 TM6SF2 TRAPPC6A ELOF1 LDAH CARM1 TMEM116 SYT7 EVI5 DDB1 ADAMTSL2 MACO1 LRPPRC GSTM1 QPCTL CDC37 BCL3 EGFL8 POLK TRAFD1 AMPD2 KDM2B USP24 MPV17 NSMCE2 HSF1 FAM163B RAB3IL1 ILF3 VASP RGL3 HLA-B ADCK5 ECSIT P2RX4 POP5 NEU1 VWCE CACFD1 ADAMTS13 ARMC6 SUGP1 ST3GAL4 SLC39A4 DNM2 LPAR2 SARS1 COQ9 SAXO4 NR2C2AP CEACAM19 ATXN2 FADS1 FADS2 CERT1 MAPKAPK5 C2 IQSEC1 BORCS8 MAU2 TMEM138 TMEM161A FLOT1 DHCR24 SYF2 GSTM3 GMIP CLASRP AGER HECTD4 LDLRAP1 MYRF CCM2 GSTM4 ATG4C RALGDS C6orf136 PARP10 TAP2 MTARC1 PSME3IP1 WTAP MKRN2 SDHAF2 COPE SLC22A3 TMEM216 MARK4 TYK2 CPSF7 PRKCSH ANAPC5 RPS6KA1 NAA25 RAF1 TMEM205 CLPTM1 LDLR SMARCA4 TMED4 PPT2 ZNF627 HMGCR PRUNE1 H2AZ2 ZNF821 IST1 MROH7 EFCAB13 BEST1 CLCC1 RFXANK UPF1 QTRT1 FADS3 RNF10 SUGP2 PPM1B SURF1 RIT1 PLPPR2 EML2 PPP1R37 HS1BP3 DOCK6 PAFAH1B2 GPAA1 MROH1 MTF2 TAF13 CYFIP2 HLA-DRB1 PLCG1 RELB DDAH2 HLA-C ABHD16A DCPS RBM34 PVR CCDC159 BUD13 HLA-DRB5 PTPN11 GATAD2A

Column: pgen.1009814.s002.xlsx-Table_D_LDL_MSGgenes-Gene_symbol
Genes (198): FADS2 AGER TM6SF2 AMPD2 P2RX4 POC5 PRUNE1 ATG4C ZHX3 HLA-DRB1 BAG6 ZNF653 HLA-B BEST1 RELB CCDC159 QPCTL WHR1 PPM1B GATAD2A SH2B3 RGL3 MAU2 NAA25 MARK4 PPP1R13L DHX38 NSA2 RBM34 ZDHHC18 LDLRAP1 ADAMTS13 HSF1 DDX39B LDLR IST1 NR2C2AP SLC25A42 MKRN2 MROH7 SLC2A6 C6orf136 CERT1 FLOT1 GFM2 EFCAB13 SDHAF2 EPOR SYT7 POLK THADA FADS1 SUGP1 SARDH TRAFD1 ADCK5 ANAPC5 SMARCA4 CYFIP2 CHD6 RPS6KA1 NPEPPS ABHD16A EVI5 PPP1R37 ZNF821 TMEM161A SYF2 BORCS8 PLPPR2 TAF13 CCM2 HMGCR NEU1 TRAPPC6A NECTIN2 DHODH GSTM3 MACO1 PRKCSH OAS1 PARP10 PSMA5 ATXN2 MROH1 LRPPRC ACAD10 SUGP2 LPIN3 YKT6 BCL3 FAM163B VWCE TMEM205 PLCG1 NLRC5 TKFC MTF2 CEACAM19 NSMCE2 TMED4 TAP2 CLPTM1 UPF1 EML2 DOCK6 GSTM1 POLD2 TYK2 DOCK7 WTAP ERCC2 GMIP PRRC2A KANK2 SLC22A3 PPT2 VASP HEXB PSME3IP1 TOP1 MYRF GSTM4 IQSEC1 GPAA1 PVR HS1BP3 HLA-DRB5 YIPF2 CARM1 EGFL8 LPAR2 KDM2B BUD13 CLCC1 MAPKAPK5 RNF10 OASL DHCR24 CDC37 RIT1 GEMIN7 SLC39A4 TMEM138 POP5 RAB3IL1 BRAP RALGDS ATP13A1 DDAH2 NRBP2 HECTD4 KEAP1 ATXN7L2 HLA-C PTPN11 PAFAH1B2 RAF1 TMEM50A TMEM116 ZMIZ2 HOMER3 DDB1 CYC1 LDAH STXBP3 C2 ERCC1 TSEN2 TNXB CACFD1 DMPK ZNF627 SAXO4 ADAMTSL2 CLASRP USP24 ILF3 QTRT1 COPE ATG4D ARMC6 FDX2 REXO4 TMEM216 ECSIT ELOF1 H2AZ2 CPSF7 RFXANK DNM2 DCPS MPV17 ST3GAL4 EEF1D COQ9 SURF1 FADS3

Column: pgen.1009814.s002.xlsx-Table_E_scz_MSGgenes-ENSEMBLE_ID; pgen.1009814.s002.xlsx-Table_E_scz_MSGgenes-Gene_symbol
Genes (501): TM6SF1 MED25 PRSS16 ZNF682 POSTN DDX49 C15orf40 PPM1G BAP1 PBX2 P2RX4 PBX4 R3HDM2 CNNM2 B9D1 SLC47A1 MEI1 EHMT2 TCTN1 EMILIN1 HLA-C HLA-F POC1A UBAP2L KLHL22 SLC43A1 PGBD1 CA14 BRD8 PREB TCF20 RFT1 METTL16 STIM2 FAM216A HDAC10 XRN2 B3GAT1 NVL SRA1 FBXL15 CACNA1C PMM1 DPYD STAU1 CAMKK2 SLC68A1 SLC43A3 DAZAP1 SEMA3G DNAJC11 XPNPEP3 H2AC6 HLA-DPB1 TRPM4 TRMT61A EPN2 GMIP CFB RRP7A ATG13 FAM221A RGL2 MRPS18B BORCS8 GABBR1 CYP2D6 LY6G5C DDX59 TCF4 C2 MAPK12 PPP1R16B ARMC6 KMT5A ALDH3A2 OSBPL3 GLT8D1 DNAJA3 PFDN6 HLA-B CLCN3 THOC7 PPM1M HLA-DRA ATP2B2 KLF10 NOLC1 SPHK2 NOSIP SNRNP70 REXO1 TOB2 CALHM2 B3GALNT1 IPO13 PEX16 DHX16 SATB2 DDAH2 SLC66A2 ARHGAP1 BRAT1 IQCE TEAD2 GIT2 ATF6B CARMIL1 FYRD1 KCTD13 MRM2 MUSTN1 ZFYVE21 PTPMT1 ANKHD1 ASPHD1 UNC45A LSM2 PPP1R10 TMED4 TYW1B CSTPP1 SH3PXD2A HLA-DMA PRPSAP2 AIF1 PHF1 RFXANK MORN1 RBM28 MLXIP HSPD1 RALGAPB RILPL1 ARFGEF2 TLCD3B STAG1 ETF1 DIS3L2 PRRT4 SRF CREB1 MELTF CASP1 IFT172 MAD1L1 ATAT1 PCCB NTM PPTC7 FCHSD1 CBLN2 COXFA4L2 CYP46A1 CDIP1 NMD3 MICU3 RNF213 ALDH16A1 APOM PRKD1 GBF1 BTN3A3 SLC4A1AP NFKBIL1 PTBP2 HSD17B8 NT5C2 SYNGR1 SF3B1 CREB3L1 AMBRA1 UQCC2 SYNGAP1 KIAA1755 DDX27 WNK2 BOLA1 VPS33B SMIM29 WDR97 BDH1 VWA7 NDFIP2 YPEL3 GTPBP2 NME5 TOP3A SMPD3 BRD2 DAXX PPP4C NDRG4 BAK1 HAPLN4 ADIPOR2 ATP6V0B SFMBT1 EIF5 PHF21A STAB1 LRP4 RANBP10 SMYD4 PCGF6 BTN3A2 WWP2 XRCC6 SIPA1L1 SGSM2 MAF1 PDCD11 SNX8 FXR1 ZSCAN16 DDHD2 MPV17 SHMT1 ERLIN1 PSMD9 ATP6V1G2 GOLGA4 PTGES3 FAM114A2 MAMSTR SHC1 DDR1 PLCL1 GAA SLC43A2 PLPP5 EIF4E2 ABCB9 LST1 FANCL PPP1R11 PUS7 PRPF3 CHST12 PRRT1 MFGE8 ENTREP3 BAG6 OGFOD2 ASH2L TYW5 SLC17A7 LHFPL2 TMEM161A C12orf76 C6orf136 RGS6 KMT2E TAPBP NISCH DNAH1 TCHP MADD PDF ELAVL4 RNF112 TAB1 EMP3 PSD RARS2 MOG DENR TRIM26 SNX19 WDR46 C1orf54 RUSC1 YJEFN3 BTN2A1 RSRC2 PNKP CALCOCO2 AKT3 PPP2R3A ADGRB3 PPFIA3 THBS3 PAM16 HLA-A ANAPC7 TMEM219 HARS1 ANKRD13A ZNF322 MAPK11 HARS2 PHF7 PRKCD THAP3 MOB4 NEK4 GATAD2A PTAR1 ZNF536 WBP1L UBE3B AGPAT1 NEU1 HLA-DQB1 RIMS1 VARS1 DDX55 ZSCAN9 GPSM3 UFM1 TAOK2 SLC50A1 PSMA4 SUGP1 ADAM15 MICA OSTM1 PRRC2A TTC12 MGRN1 MARK3 BTN3A1 SLC6A9 GTF2H4 ARFGAP2 GPANK1 HEMK1 MICALL2 NELFE POLR3H SRPK2 MDK FAM53C IFT81 DESI1 TP53BP1 CCDC24 NCAM1 IDH3A ERRFI1 NFKB1 ZSCAN26 ACSBG1 PITPNM2 IGSF9B THYN1 FTCDNL1 MTRFR HLA-DRB1 SIAE CPNE8 EPB41L3 KDM3B PLA2G15 GIGYF2 RXRB ITIH4 GRIA1 CDK2AP1 PTK2B ZCCHC8 CKAP5 TRAF3 KIF21A ZSCAN12 PPP2R2A FDPS GALNT10 GNL3 CCDC68 PPRC1 CBX7 DDX39B MDC1 MPHOSPH9 BABAM2 TRABD EIF3B GBE1 PRRT2 NOTCH4 SUGT1 VARS2 COL11A2 MRTFA HMBS MAPK3 ZKSCAN3 CDK18 CDC42BPB REEP2 HLA-DPA1 SPCS1 ANKRD36 ZBTB18 SLC30A3 HLA-DRB5 TBC1D5 EFNA3 FOXP1 TNXB SLTM SEZ6L2 COPE RPA1 PRMT1 EGFL8 APBB3 COA8 TARS2 TSNARE1 HVCN1 FLT3LG SERPINF1 PKNOX2 WHR1 PBRM1 ARL3 KLC1 ENSA ATP2A2 TBC1D2 NMRAL1 BAZ2A CORO7 VWA3A FGFR1 SKIC2 GTF2H3 CXXC5 HDGFL3 POLL CACNA1G ABHD16A VRK3 MTMR11 AS3MT RBX1 CDIPT IFRD2 CA8 STAR NT5DC2 ATP8B2 TBC1D17 CSNK2B RANGAP1 AGER RILPL2 DOC2A SELENOO FLOT1 COQ10B TUBGCP6 HIP1R HLA-DQB2 SMIM45 CLK2 EIF2B4 VRK2 VPS45 SUGP2 ZSCAN23 SUFU KIF22 SEPTIN3 RFTN2 REV3L OTUD7B BTBD2 NR2C2AP NDUFA6 VPS26B RPF2 CCHCR1 NCAN PPT2 SLC25A42 TRIM8 PLEKHO1 SDCCAG8 LETM2 BTN2A2 ITPR3 NEURL1 PTOV1 AP3B2 ZNF253 ZNF184 ARNT SNORC MAGI2 LIN7B RINT1 RPS6KB1 ZSCAN31 ACY1 SNX17 LDB1 NFKB2 HIRIP3

Column: pgen.1009814.s002.xlsx-Table_F_BMI_MSGgenes-ENSEMBLE_ID
Genes (1747): ISYNA1 ITFG2 RTF1 SUFU FTSJ3 BPTF DNAJC6 NCOR1 RBM5 ENO3 SP3 SIPA1L1 COBLL1 SLC8A2 ADAM15 ZER1 FNBP4 AARSD1 CLDN11 ZSCAN25 MPND ARFGEF2 NRN1L SPAG6 ZNF664 ANO10 TMEM167B EIF3I TIPE2 AGBL4 INVS WASHC2A SPATS2 SYNE1 KRABD5 IMPDH2 KAT5 PYCR1 ANKHD1 MRRF FAM237A ALDH5A1 HSD17B12 ST6GALNAC6 INTS8 BTN2A1 MTUS2 CHRNA4 THRA CYB561D1 GLT8D1 IFT20 GALNT10 TMEM70 SLC27A4 PRORP TLCD3B LGALS1 RANBP1 DISP3 DTNB POLK PARD3 TFDP2 PPP2R3C MFSD2A NUMB SMG5 DOCK4 DDX46 EVI5 RHNO1 TCTN1 COQ4 AOC2 PMF1 CHP1 MLIP CERS5 CCDC88A SLC26A11 PC ICA1L MTIF3 ENDOV ARHGEF7 EIF1AD DDX51 EPB41L4A IGFL4 ELMO2 TACO1 CCL4L2 CELF6 VPS33A CCNL1 PRKCZ FTCDNL1 RBFOX3 CLK2 SLC25A42 SLC75A1 STAU1 HEATR3 CCNH CNNM2 MORN1 H2AZ2 PGPEP1 PFDN1 SLC39A13 GTF2I RIMS1 CTNNA1 GRID1 PEAK1 MCC HYAL3 RERE SULT1A2 VPS36 NSD1 ACSL6 CAMK2B PIP5K1C PLEKHH3 RRN3 NPAS3 REEP3 NFKB1 ZSCAN26 TRDN GBF1 SLC6A1 XPO6 POM121 CCZ1 TMEM120A NLGN2 FAM219B RPLP2 DNAJC1 ABHD14A MMP24 TERF2 RHBDL1 ITGAX MAST3 MAP4K4 ALKBH3 RMDN1 ARNT UBAP1 C3orf18 TULP3 NUDT2 BAP1 GAK DNAL1 UNC93B1 ELP6 MAST1 ZBTB35 PCBP4 GPS2 SLC25A22 NME4 COL11A2 SYMPK LAMTOR2 RAB40C ZNF385A SENP5 CD151 SULT4A1 UBR2 TNRC6C CREBBP AUTS2 PAM16 CCDC28B NBPF1 SIL1 TCF3 AMBRA1 CDK5RAP3 IST1 RPA1 TUBG2 MYO7A PTPN12 METTL6 TMEM184B ITGA7 DOCK3 TM6SF2 ASAP3 ADGRB2 SRPRA NFATC2IP PPT2 ITSN2 N4BP2L1 PTDSS2 HERPUD1 SEC31B VHL PTPRD SYTL2 MYO5A ATP2A2 NSMF ABHD12 TMEM219 SIK3 GPS1 ANKRD24 KCNH3 RRP9 RALYL ADORA1 CCS LMTK1 ASAH2B GALNT9 NISCH ERBB3 NUP88 PPL SART3 CKAP5 POMT1 PDIA5 SH3BGR FNTB RAPGEF1 RNF214 TTLL4 SFXN3 GOLGA7B ACAA1 CYBC1 PRPF8 MRPS9 PLD2 TPD52L2 CCNF CXXC5 FUBP3 NME6 PPIE ECSCR STK16 LDB3 DRC12 LHX6 KDM2B DALRD3 SETD5 MAP2K5 SERPINF1 DNTTIP1 CFAP251 TRIM4 PDE4B SGCB GASK1A DMPK TRPC4AP RAP1A HMBS MORN3 TRA2B PLCH2 ACER3 TK2 RNF207 UTP4 GLE1 NEBL MFSD1 BECN1 RNF20 NPRL2 REXO5 RCC2 RGL2 ZFR2 ORMDL3 BAIAP2L2 E2F1 TMEM120B WDR24 SART1 LRRC43 PHLPP2 CANX MCRS1 SF3B2 MDN1 ACADVL NRBP1 JAKMIP3 GLB1L FRS3 PRSS53 RAD54B TEAD2 NHERF2 SSBP2 MUSTN1 R3HDM2 RHOA P4HB RTN4 ARHGAP1 SIGIRR MCFD2 GRK4 CHGA SHTN1 SLC35E2B RBL2 ST6GALNAC4 NOL10 MAPK9 BTBD7 DIAPH1 MCM3 DNM1 MICALL2 TAOK2 YEATS4 SEMA6C WWP2 SSH2 TUBGCP6 TNXB PTPDC1 POLR2F HADHB DYNC1I2 MYH7B PPHLN1 UCKL1 EFEMP2 FBXL15 GAPVD1 PPP4C TBC1D5 ASPSCR1 BSN KTN1 RBM14 TRRAP PLXNB1 ANKRD54 CIMAP3 PDIA2 POC1A RHOT2 ABHD14B PIAS4 DOC2A TNIP2 ZNF512 NKTR NBAS NUCB2 POC1B ACAP3 RNH1 GPD2 DDX6 LYRM2 MRPL3 AKIP1 RASSF7 CNOT9 TSPAN4 ANKRD28 DAB2IP STAC3 CAMTA2 MRM2 ERAP1 NPAS1 NPAS2 PLPP4 ZGPAT EIF5 MCF2L2 NPRL3 ARFRP1 SCAPER AFMID CTNNA2 DDX19B CDK11B SNX21 FBXL19 COA8 SEPTIN12 TAMM41 PEX6 MRPL2 CYSTM1 TRAP1 DIS3 MANBAL HPS4 SUOX RTBDN PDZD7 MAD1L1 DENR MLLT10 CALHM2 DRC11 NSRP1 SEMA4G CAPN15 USP47 CFAP74 ASPH REXO1 TRAF7 PIK3R2 CHTF8 B3GAT1 SLC25A27 PIDD1 VIRMA CARF NAA60 WDR20 TTC17 YEATS2 ANKS3 ELOC HIRIP3 YPEL3 NSG1 PSAT1 RIN1 TANGO2 PSMD4 PLSCR3 CPNE9 LDLRAD4 FRY DVL1 DENND1A ZFP64 NCAN ENTPD6 EHBP1 OAS1 STRADA IDUA ABRAXAS2 ARPP21 AKTIP COX4I2 DENND5A SEC14L5 ARF3 TNFAIP2 AK1 CALCOCO2 TWF2 EMC3 EEF1AKMT2 POLL MPV17 CENATAC SERGEF TRAF3 DDX42 CSNK1D TNRC6A TBC1D10B ZNF23 INTS1 RIMS2 FAM120A GRIA1 NR1H3 QARS1 CACNA2D2 GAS7 DNAJC27 COG4 PEPD TEX264 RNF103 FIBP RFT1 RGS6 ERCC1 ORAI3 ZCWPW1 ZDHHC24 TBL1XR1 TECPR2 NPLOC4 CAMKK2 ATXN2L TTC7B SLC67A1 PPP2R5C KLHDC8B MSANTD3 SETDB1 ZNF668 NFATC3 DDX19A PBRM1 CEP131 EAPP PLA2G6 TAC3 CPEB3 CHID1 CHURC1 PAN3 FAF1 HINFP ALDOA SLC25A25 ST6GALNAC5 MRTFA ANKS1A STOML1 HSD17B6 TCAIM ST3GAL2 SNX17 DGLUCY TMEM196 POLI MOB2 ATP6V0A2 ZNF821 YME1L1 RBM25 SLC26A6 SBNO1 ATG10 FAR1 TRMT61B CAD NADK MAP3K3 NRG1 CFAP119 VIP GOLGA3 RASAL1 TPCN1 DHODH SNX32 MROH1 ENTREP3 MVP ELN ZNF506 BMI1 TSPOAP1 SLC25A17 GNPDA2 FXR1 TRIT1 TXNL4B REEP2 H2AC6 SAP30L DPP3 STRIP1 RUSF1 COLQ GPR37L1 SMARCC2 ASPHD1 SET PIP5K1A NT5C2 QPCTL CCDC78 CLCN3 RAB3A TMEM225B DZIP3 CPEB4 LZTS2 HEMK1 CEP57L1 CACNG3 HIP1R MYO18A EPS8L2 CNPY3 RFTN2 ZBTB7A SFMBT1 PLIN5 HYOU1 NOP14 GIT2 ADAM23 SCN2A MAST2 SPAG7 DAXX MUS81 VSTM2B FMNL3 SUGP1 KAT8 MARCHF5 CACNA1A B4GALNT3 FKBP10 SMARCA5 APMAP GATD1 MLXIP SH2B1 SSBP4 FAAP20 CYB561D2 SNF8 ATOSA PDPR SMARCC1 ANKRD10 ILRUN RPAIN PKIG DNPEP SMAD3 CFAP276 L3MBTL2 BMPR2 CLIP1 SPDL1 SIRT6 TMEM160 ACY1 STX4 CNIH2 ABCC8 PAQR6 NICN1 HEXB FBF1 SLC35G2 PSD2 SLC24A1 METTL16 RNASEH2B VAC14 VPS4A SHISA4 KRABD1 GTPBP1 KIAA0319 RILPL1 CRLF1 ATF7 ZNF76 L3MBTL3 CSTPP1 PHOSPHO1 ARPC4 PSTPIP1 LDB2 C15orf40 LIMA1 ATG13 APAF1 RGS11 ZNF410 EIF3C GLYCTK CALB2 TADA3 ZNF536 ACAD8 KLC1 SLC38A3 CPSF4 PLTP EPHX4 BAIAP2 SLC25A26 SUGP2 DNER SEPTIN3 STAG1 SPCS1 RIT2 PCMTD2 ENPP5 CERT1 BABAM2 SLC68A1 SYNGAP1 PHKG2 RAB40B LEMD2 BRPF1 PRKD2 PXMP4 CAMKV CEACAM19 NEIL1 CSAD TTC7A DENND2B KDM3A GFOD2 MRPL21 NAV1 PAK5 PHLDB1 ERICH1 PPRC1 MATK FAM181A WIPI1 ORC5 TRIM73 HSPA12A PARL RSRC2 ROBO1 P2RX4 MOCS1 ANAPC4 SGSM2 TUSC3 DEAF1 SATB2 TUSC2 TUB IL34 PARP8 ANKRD6 ANK3 AP2M1 TTLL6 FRS2 KARS1 ATP5MF RIT1 NSUN3 LUC7L GLDN PARP6 ELAVL4 TNNI3K TENM2 CCDC149 MDC1 ZNF232 LMO3 DERL2 GRN BCL7A PIK3C3 NT5DC2 PAPLN QPRT NFAT5 UBA7 CCDC137 LRTM2 OGA TMEM130 SYNCRIP MAZ CELF1 SCAMP2 COX14 DIS3L SEMA3G PRUNE1 ALG3 HGS TYRO3 SAR1B IFNAR1 SEMA3F VPS26B RNF34 KLHL20 USP12 ARL3 PTCD1 RNF157 TCF25 FKBP8 RPN1 HHAT COL20A1 PMPCB DPYSL4 DESI1 TMBIM6 UBXN6 MLF1 TM9SF4 CLCN2 ZC3H3 C17orf58 WDR37 SARNP SNRPC AASS INTS14 ZNF286A ZBTB48 KXD1 CELSR3 RABEP2 STAT5B C16orf89 DARS2 PPP2R3A TTC19 BTN3A3 WDR46 PROS1 LCAT MOB4 DDX49 CASTOR2 UNC13A WBP1L SHMT2 PPM1B MIGA1 TM2D1 ADGRB1 ARMC2 MAU2 NR2E1 SEPSECS SLC12A5 PRKCD PSIP1 ATXN1L CDK10 KIF22 ATAD3A EPHA5 UBAP2 INTS11 NTMT1 PEX16 DHX38 DDX27 JMJD8 WNK2 SEMA6B MACF1 HIF1AN SPNS1 CACNA1C FASN PCDH7 PLCB4 BRMS1 OGFOD3 MAP2K1 LY6G5C AP2A2 SCUBE2 NTM KLC2 NSA2 SUPT6H MIB2 TAOK3 TCTA CUL7 ERBB2 SEMA6D IFT81 PIGK HTT MMP24OS NAA80 MEGF11 IL17RC TNFRSF14 SMIM18 IQSEC1 EIF3B GGA1 ALYREF SAMHD1 MAGI2 MAX DGKA TMOD3 PLB1 UPF1 SLC2A4RG ZNHIT3 MGST1 PARP3 PDE4C AMPD2 DLL3 RPS6KA5 SPNS2 TRPV2 MKS1 NOB1 BDNF SIRT7 CLIP2 TMEFF1 PABPC4 COMT TRIM16 PTRHD1 MRPL28 ZNF768 ZNF445 STRN4 MON1A TSEN2 OPCML PCDH17 NRIP3 HMGCS1 TSR1 PRKACB DDX17 RGS7BP DNAJC18 LHPP MXD4 RCC1L SKIC2 PMM2 MGST2 GPAA1 RPUSD1 UBE2G1 ODF2 HGSNAT ZNF839 MSANTD1 FAM53C CIZ1 AP2S1 LRRC1 PRRT1 SLC29A2 ST13 ANKRD18B ETFA GON4L OGFOD2 RNF41 DAP3 IGHMBP2 FCSK TMUB2 WDR82 R3HCC1L PAN2 RASAL2 ERP44 RTEL1 SNX3 ACP2 MSI2 BMAL1 CNTNAP1 MPHOSPH9 BRD8 TMEM170A SGK3 ZMYND8 DAZAP1 LYNX1 SLC43A1 BCL9L STAB1 RIMKLA CABLES1 RAB5B HYDIN LY6H TMEFF2 MOK COPE BBLN ANAPC7 GLYR1 MESD ZNF287 CHKA FPGS FOXP1 RELN ZCCHC8 CADPS2 ARHGAP9 PPP1R12B MRPL11 TMPO VRK2 PDXDC1 YIF1A PNPO ZNF3 AQP4 LSM5 PCSK4 BTBD2 ABCA3 DCUN1D5 SNRNP35 MED15 GLMN UQCC1 RBM6 ABTB3 JADE2 TEX29 GNL3 EDC4 NFIX CCDC188 PITPNM2 ADCY3 SLIT2 UBN1 ABCG4 PACSIN1 TNNT2 AP1G1 USP4 BCL11A PRDM8 PHRF1 LSM14A HACL1 CRB1 DOCK9 CCDC92 BRWD1 NECAB3 LTK STIMATE PNKD SREK1IP1 CORO1A HAGHL MROH8 IK APC2 SHFL PPP4R4 FCHO1 PI4K2A STK11IP SLC43A2 CRTC1 CSNK1G3 DCLK1 ZC3H4 JAK3 COMMD3 AAMP GSAP ZMIZ2 SULT1A1 PWWP3A MKNK2 ZC3H14 EXD3 DCUN1D3 KCTD13 ANKS1B ZNF513 UQCC2 BAG6 INO80E PHF1 USP34 USP19 UBE2Z GMIP WSCD2 UBE2B SGF29 MRPL35 CLASRP SLC25A44 MYO19 NDUFAF6 MYEF2 FRMPD1 RNF25 PDIA6 MARK3 NOVA2 MST1 VKORC1 RNF10 RNF40 PDLIM5 BAK1 NME5 SEMA3B SUPT7L KCNN1 KLHL24 IP6K1 TUBA4A EIF2B5 TSC2 PAM LPAR2 SPATA7 DPH1 USP33 BEND6 FBRSL1 LZTFL1 ATP2B2 EIF4G1 YWHAB PA2G4 CCNL2 BMPR1A EHMT1 RASGRF1 CCDC57 ZNF655 NRXN3 EEIG1 RACGAP1 NEU1 MLH1 YBX2 AKT3 PLEKHA7 RNF111 PTCD3 CPSF6 ABHD17A CHRD WWC1 TPTE2 POLR3A NOLC1 STK36 SEC16B LY6E SP110 DMXL2 RAC3 CASKIN1 SIRT5 IFRD2 KCNQ2 DNASE1 NUP160 ZFYVE21 DCUN1D4 CBX7 CCDC148 CAST SLC5A6 TRMT61A UIMC1 C12orf76 TOP6BL NOL11 FUBP1 CSPG5 PCBP2 FGF1 ZSWIM7 SYNGR3 PLK5 LCMT1 WDR6 SLC6A17 TCTN2 IPO9 ARMC6 RNF213 IPCEF1 ABCC5 RABL2A MVK ARMH3 NEXN TRIP12 BAHCC1 TP53I3 GATAD2A GTF3A PRKD1 ZNF589 BLTP2 PRRT2 NEK4 THUMPD3 HPS1 CDC73 FANCL SLC38A10 PATJ RPS10 RNPEP TMEM214 MPPED2 COQ10B COL16A1 ATP13A1 LRRC27 CORO1B ABCB9 FUS HNRNPA1 TUFM HRAS HERC3 RNF7 SPEG ZNF280D SLC8B1 PPARD MICALL1 HEXA MAK16 ARFGAP1 TP53INP2 GFM2 DLG4 PPP6R3 CERCAM CYP46A1 PGAP3 MTCH2 NRXN1 EFR3B CCDC171 PLCD4 RIC8B AMZ2 HARS1 RPTOR DUS2 B3GNT4 SCNN1D HSP90AA1 NTNG1 RNASEH2C ERI2 CUL9 SCAP HMGCR ZNF688 TEAD3 PPP1R37 DNAJB4 STYXL1 BORCS8 PTPN23 AZI2 SLC11A1 KIF1C MAP4 TMEM63A NCOA1 TMEM9B GAA UBR7 FTO CFL2 ZNF764 QTMAN GRK2 ATCAY POLR3K KHK KPTN GIT1 ENC1 DHRS7B ARIH1 CLK3 POGZ COPZ2 ZNF771 ASXL1 POC5 UBE2E3 B4GALNT4 HSD17B8 EML2 LYL1 CNMD GOLM1 CNTN1 SETD1A UQCC5 ANKRD52 UNC79 PICALM KIF9 CRYZ PMS2 SP140L PSMG1 ARHGEF2 QRICH1 VPS11 ANAPC5 PRKAG1 MAD2L2 WIPF2 USP22 MAPK6 CADPS TRERF1 VWA1 ARPC1B SMIM29 DHX30 CDC42BPB DST CARNS1 FANCA CREB1 TMOD2 IKBIP MORN4 FAM193A PREX1 ZNF451 DRC10 FAM177A1 PSRC1 GMPPB NOXA1 DHX36 PKD1 MARS1 ARL13B CNPPD1 REEP1 CLN6 AGBL5 EXOSC7 ANK1 PHB1 BCL7C DDX56 AS3MT CHMP3 FAAP100 SLC4A10 MADD DDX55 ACAD11 DYNC2I2 ENSA KNTC1 SPTAN1 TSNARE1 SEMA4A ZNF654 ASIC1 ACACB PLA1A GLB1L3 ADSL HMOX2 LEPR CISD2 TTLL3 ABHD5 BEND5 TMEM39A ANKRD13A PYGB PAGR1 MAPKAPK3 STRBP PPTC7 PDPK1 SLC4A3 ZFYVE1 FAM89B CTF1 MRPL20 USP46 DYNLRB1 ANKRD13B PSMC3 SLC25A29 PCNX3 NRSN1 ZKSCAN1 SDCBP2 LRRC28 SDCCAG8 ME3 FBXL17 THSD1 BOLA2 PKP4 ARFGAP2 DNAJC13 TOMM34 FBXO2 UBE2D3 HMGA1 MARK4 COQ6 CENPO TNPO2 CKMT2 MSL1 PTPRN DPM2 STK32C NCOA6 MELTF CDIPT BRINP3 BCS1L SRP19 SPDEF DTNA GGT7 ATP2B1 SLX4 MANBA DDB2 NOTCH4 ZMAT2 SH3BP2 NMRK1 CAMK1G MYL6 LIMD2 VPS37B GSS PPP1CB ZNF19 PPIP5K2 ZNF605 GRIK2 SERPING1 GTF2H3 PDCD11 TRAPPC1 KCNIP2 BCKDK TFEB DGKZ SIPA1 CGREF1 DNAH1 CLN3 XRCC3 ARHGAP17 LBHD2 MTSS2 RAPH1 L3MBTL1 ENKD1 ANKZF1 SNX19 RPGRIP1L NAGA INPP5B RELA ADHFE1 INO80 TBC1D24 ZC3HC1 PPFIA4 MIA2 PCCB NFIB PRMT7 CORO7 SF3B1 PABPC1L CDC42SE1 FAM114A2 HOMER3 STX18 C5orf34 MAP2K3 POFUT3 AP3D1 CERS2 CSNK1E QTRT1 SF3B3 CUEDC1 IRF7 PTGR3 SEZ6L2 MAP6D1 STAT2 PTPN11 C3orf38 TTLL11 KIT RNF167 HEXD MDK ORMDL2 SEC22C MCAM PLA2G4B SPI1 SAT2 BANF1 MAPK3 MINK1 PICK1 RPL22L1 KLC4 CHAF1A DELE1 RPAP2 ITIH4 ZSCAN32 RND2 SLC30A3 DIABLO SH3GL1 MORF4L1 PREB MFSD12 ATF6B CHFR GUF1 EIF2B4 VPS52 CARMIL1 MAP3K11 PACRG RAP1GAP2 HSD17B3 ARVCF CHST10 PAH FAM234A ADCY9 EXOC7 NUCLEOLIN RBM4 KDM3B ROBO2 DAAM2 FSD1 RGS12 GCAT RBMS2 GGNBP2 DHRS11 SORT1 NOL4 MED24 APEH ECE2 PTPMT1 PTK2B YJEFN3 HVCN1 ZCCHC9 SCRN2 PSMD9 KDM1A SQOR BBS1 NCKAP5L LMNA TMEM235 NEURL4 LMF1 SCG3 SPTBN5 SNX4 NEK11 TNKS2 RANBP17 FKBP9 PARN SSR2 BLOC1S6 HPCAL4 SENP2 ITCH PIP5KL1 SELENOP CDK11A YAF2 SNX6 SGSM3 DNMT3A PIGU EHBP1L1 TRIM8 AFF3 RANGAP1 GNB5 ZFYVE28 NQO1 PLEKHF1 PRDM4 CINP EIF2S2 RALY DNALI1 ICMT MED30 DIPK1A NINL TRAPPC14 ZNF789 DPEP2 PHF7 PTGR2 GMEB2 STRADB VWA5B2 PPP3CA FAM219A CCDC124 FBRS HDGFL2 CCZ1B METTL8 EHMT2 RNF123 ACACA TMEM178A LYSMD2 LRP5 RNPS1 PRR14 ZNF598 MFAP3 FBXO36 ATP2A1 GOLGA2 APC TMEM39B ZNF644 ERCC2 ACSS1 LSM4 FASTKD4 ACP6 TPCN2 NDUFAF4 ATRIP CAMTA1 ALAS1 ISLR2 VDAC2 MGLL PPM1G YWHAQ PSD GMPPA BBOF1 TEPSIN MASTL GLS2 NCKIPSD THYN1 BSDC1 TRAIP ACCS FHIT NUPR1 PI4KB ARHGAP26 TLK1 PPM1M RAD23A TMEM11 PCSK1 ADCY5 RFC2 BUD31 NFKB2 CCDC9 WWP1 NCOA7 ZMYND10 ANKRD26 MMS19 NDUFAF1 RPH3A SP140 RASA1 ATG9A VIPR1 NFE2L1 DCAF17 SLC38A11 BTN3A2 PML CCDC34 GET1 ABCC10 DNAJC19 IFI44 NOSIP SLC26A8 DOCK5 NRG2 MAN2C1 RALGAPA1 ZFYVE27 RUSC1 PRPF40B RBPMS GTF2IRD1 GDPD3 SRCAP RBM26 ACSS2 ACADSB KAT2B P4HTM
